Paper: PMC11759154
Source: Rummagene, which extracts columns of genes from supplementary tables. Genes are given as human symbols even where the study used another organism, and not in the table's order.

Column: animals-15-00200.nxml-Table_5-Gene_Name
Genes (5): VMP1, FOXS1, LGALS3BP, ATP5IF1, ZNF205
